Paper: PMC13794618
Gene lists read by software from the paper's tables and supplementary files (Rummagene). Names were converted to human gene symbols, whatever the organism studied; row order is not kept.

Column: v1.xml-Table_5-Target
Genes (5): BTLA CD274 CTLA4 TIGIT TNFRSF14
